Paper: PMC7303215
Source: Rummagene, which extracts columns of genes from supplementary tables. Genes are given as human symbols even where the study used another organism, and not in the table's order.

Column: 41598_2020_66672_MOESM2_ESM.xlsx-Sheet1-Unnamed_4
Caption: potential candidate genes, with marginal P-values (P < 1E-03), are summarized in Supplementary Table **S3**  Supplementary information 2
Genes (24): C21orf58 CDCA4 DAP3 EBF2 ENTPD7 EPPK1 FDX2 FOXC1 GZMA ICAM1 ICAM3 INSYN2B ISLR2 MANBA MSMO1 MYO15B NASP PCNT PDE4A PLAGL1 TDRP TRDN ZFYVE16 ZSCAN5B
